Source: Rummagene, which extracts columns of genes from supplementary tables. Genes are given as human symbols even where the study used another organism, and not in the table's order.

Genes (10): ATP5PF, F7, F10, F2, F8, F5, F12, F3, F11, F9
Column: dddt-14-4277.nxml--Formulation_Codes
Caption: significantly lower amount of drug release compared to the other carbopol-based films (F7, F11). **Table 3**  Release kinetics of Propranolol Hydrochloride from Different FilmsZeroRF7F8F9F10F11F12

Genes (6): F9, F10, F7, F8, F12, F11
Column: dddt-14-4277.nxml--Formulation
Caption: significantly lower amount of drug release compared to the other carbopol-based films (F7, F11). **Table 3**  Release kinetics of Propranolol Hydrochloride from Different FilmsZeroRF7F8F9F10F11F12

Paper: PMC7573323
